Paper: PMC10234779
Gene lists read by software from the paper's tables and supplementary files (Rummagene). Names were converted to human gene symbols, whatever the organism studied; row order is not kept.

Column: TCA-14-1430-s001.xlsx-Annotation-Input_ID; TCA-14-1430-s002.xls-Sheet1-genesymbol
Caption: pathway, other signalling pathways that affect cell function (p < 0.05) (Supporting Information Table **S4**)  Table S4. The results suggest that target genes are closely related to cell cycle, p53 signaling pathway, AMPK signaling pathway, and so on  Click here for additional data file
Genes (217): ABHD17C, ACER2, ADAT2, ADCY9, ADIPOR2, AGO1, AKT3, ALG9, AMMECR1L, ANKRD46, AP1S1, ARID3B, ARMC8, ATP2A2, ATXN7L3B, AVL9, B4GALT1, BACH1, BCAT1, BCL2L1, BCL7A, BEND4, BTG2, BZW1, C19orf47, C1orf21, CA8, CADM2, CALU, CBX5, CCND1, CCND2, CCNT2, CCNY, CDC34, CDC37L1, CDC42SE2, CDCA8, CDKN1A, CDS2, CDV3, CENPO, CEP135, CHEK1, CKAP4, CLDN12, CLSPN, CNN2, CNOT8, CPA4, CPEB2, CREBRF, CRKL, CRY2, CYB561D1, DHX57, DVL3, E2F3, E2F6, EDEM3, EDN1, EIF4G2, ELK4, ENTPD7, EPHA4, ERO1A, ESPL1, ESR1, FASLG, FNDC3A, FOXL2, GABARAPL1, GALNT3, GATAD2B, GDF11, GNG5, GPAT4, GRPEL2, HAND1, HIP1, HMGA1, HMGA2, HOXA3, HS2ST1, IDE, IGDCC4, IGF1, IGF1R, IGF2BP1, IGF2BP2, IGF2BP3, IRS2, KATNAL1, KCTD15, KCTD21, KLF4, KPNA1, KPNA6, KREMEN1, LCLAT1, LIMD2, LIN28A, LIN28B, LMLN, LSM11, MAP1B, MBD2, MBNL3, MDM4, MED28, MIEF1, MLLT10, MSI2, MTUS1, MXD1, MYCBP, NAA30, NAP1L1, NF1, NFASC, NFIB, NHLRC3, NME4, NR6A1, NRAS, NXT2, ONECUT2, PACS2, PAFAH1B2, PARVB, PAX3, PAX6, PBX3, PCGF3, PDE12, PDP2, PDPR, PEG10, PGM2L1, PIK3R1, PLAGL2, POLR3D, POTEM, POU2F1, PPP1R15B, PPP1R16B, PPP2R2A, PRKAR2A, PSD3, PSMD7, PTBP2, RAB11FIP4, RAB40C, RAB5C, RALB, RASGEF1A, RBFOX1, RBFOX2, RCC2, RDH10, RDX, RIMOC1, RNF44, RRM2, SALL3, SAMD12, SBNO1, SCD, SEMA4C, SLC10A7, SLC16A9, SLC25A15, SLC2A1, SLF2, SLK, SMARCAD1, SMC1A, SMCR8, SNAP23, SREK1, SRPK1, STRN, STX3, STXBP1, SUB1, SUPT16H, SURF4, SYNJ1, SYT1, TAF9B, TGFBR3, THBS1, TMED5, TMEM135, TNFSF9, TRAM1, TRIM71, TSC22D2, TXLNA, TXLNG, UBE2Q1, UBE2V1, UBE4A, UGGT1, USP47, UTRN, VCF1, WEE1, XRN1, YOD1, ZBTB5, ZMAT3, ZNF566, ZNF644, ZNF652, ZNF805, ZNRF3

Column: TCA-14-1430-s004.xls-Sheet1-gene
Caption: of four of these circRNAs and downregulation of the other 14 (Supporting Information Table **S2**)  Table S2. Comparing to adjacent noncancerous tissues, LUAD tissues show upregulation of 4 of these circRNAs and downregulation of the other 14  Click here for additional data file
Genes (11): ADGRL2, CCDC102B, CHST15, DOCK4, EPB41L2, FTO, LIFR, MYO9B, PLEKHH2, TBX5, TNFRSF21
